Paper: PMC12120776
Gene lists read by software from the paper's tables and supplementary files (Rummagene). Names were converted to human gene symbols, whatever the organism studied; row order is not kept.

Column: ADVS-12-2411574-s001.docx-1-Target
Genes (14): CD163, SELL, PTPRC, CD80, CD8A, CD69, KLRB1, SPN, CTLA4, CD44, CD4, CD68, CD28, CD27
